Paper: PMC12526371
Gene lists read by software from the paper's tables and supplementary files (Rummagene). Names were converted to human gene symbols, whatever the organism studied; row order is not kept.

Column: molecules-30-03921.nxml-Table_2-Gene
Genes (13): AURKC, BACE2, BICD1, CHD4, CHRNB1, GBA2, HVCN1, IPO8, NCOR2, NR1D1, REV3L, TGFB3, THRA
